Paper: PMC8335742
Source: Rummagene, which extracts columns of genes from supplementary tables. Genes are given as human symbols even where the study used another organism, and not in the table's order.

Column: mmr-24-03-12311.nxml--Gene
Caption: quantification was calculated using the 2−ΔΔCq method (30). The primers used are listed in **Table I**  Primers used for reverse-transcription quantitative PCRIL-1βTNF-αIL-18IL-4iNOSArg-1Irg-1MCP-1NLRP3NLRP1AIM2GAPDH
Genes (7): IL18, NLRP3, NLRP1, GAPDH, AIM2, CCL2, IL4
